Paper: PMC13585928
Gene lists read by software from the paper's tables and supplementary files (Rummagene). Names were converted to human gene symbols, whatever the organism studied; row order is not kept.

Column: Table_2.xlsx-Sheet-Gene_names
Genes (51): ALB, ARMC3, ATP5PD, BAG1, CALHM5, CD82, CDC50A, CDK2AP2, CHCHD6, CTNNA2, DPEP1, EFHD1, EIF3I, EIF3J, ENSA, FHIT, HDGF, HSPE1, INTS12, LOC102724197, LYN, MDH2, MT-CO1, MYPN, NDUFA8, NDUFB1, NDUFS6, NHLRC2, NIT1, PCBD2, PEBP1, PFDN2, PFN2, PPIE, PRDX1, PRDX4, PRMT1, RANBP1, RFX2, RPS12, SELENBP1, SERPINB10, SMCHD1, SP4, SYNJ2BP, TBCB, TMOD3, TPD52L2, UBE2I, USP13, XYLB
